Source: Rummagene, which extracts columns of genes from supplementary tables. Genes are given as human symbols even where the study used another organism, and not in the table's order.

Genes (43): C5, FAM149A, CHST15, ALDH1L1, GPRIN1, SLC2A8, PXYLP1, GPATCH4, PSD, LCT, KMT2C, PCDHGA1, DDX43, CCDC177, PNMA8B, GPAM, SLC41A3, SERINC2, TTC21B, TRAK1, PLPBP, CGN, PKD2L1, NBEAL2, NCKAP5L, TEP1, PXMP2, NOP9, FDFT1, DNAH7, ATL3, IGSF10, BAZ2A, MYOF, SLAIN1, ABCA9, SCAPER, ASB15, ANKRD20A1, PRDM6, RAD54B, ZFPM1, RC3H1
Column: Table_2.xlsx-Лист1-Gene_refGene; Table_2.xlsx-Лист1-Gene_ENSG; Table_2.xlsx-Лист1-refgene
Caption: filtering, a list of non-synonymous and potentially affecting protein function variants was further analyzed (**Supplementary Material, Table S4**)  Click here for additional data file

Genes (107): NEXN, NRAS, RYR2, CAV3, LAMA4, EMD, SDHA, SNTA1, MYPN, GAA, NEBL, KCNJ2, PSEN2, DSP, TPM1, FHL1, BAG3, LMNA, GLA, MYH6, TNNT2, PRKAG2, BRAF, KRAS, CACNA2D1, ANKRD1, MYLK2, CACNB2, KCNJ5, SOS1, DSC2, PLN, KCNE2, CBL, SCO2, CSRP3, CACNA1C, ABCC9, DMD, TTN, SCN4B, KCNQ1, DSG2, MAP2K1, MYOM1, MYL3, SGCD, KCNE3, FKTN, RAF1, KCNE1, SCN1B, TMEM43, RANGRF, CASQ2, PSEN1, TMPO, TRDN, PDLIM3, MAP2K2, GPD1L, EYA4, TNNI3, SLMAP, DES, SLC25A3, ACTN2, MYBPC3, PKP2, KCNJ8, SCN5A, TNNC1, CRYAB, VCL, JPH2, TRPM4, LDB3, HCN4, MYOZ2, SCN3B, MYH7, CALM1, DMPK, HRAS, PTPN11, KCND3, ACTC1, MYL2, AKAP9, SPRED1, KCNH2, FHL2, TCAP, FXN, NF1, NOS1AP, ILK, DTNA, TGFB3, JUP, LAMP2, SHOC2, MRPL3, KCNE5, ANK2, RBM20, CALR3
Column: Table_1.docx-0-TargetID
Caption: article is available in GEO repository (GSE119027) https://www.ncbi.nlm.nih.gov/geo/query/acc.cgi?acc=GSE119027 and can be found in the **Supplementary Material**  Click here for additional data file

Paper: PMC6607695
